Source: Rummagene, which extracts columns of genes from supplementary tables. Genes are given as human symbols even where the study used another organism, and not in the table's order.

Genes (8): MAPK8 STAT3 AKT1 EIF4EBP1 KLF5 STAT1 PDCD4 CCND3
Column: IID3-13-e70124.nxml-Table_1-Target_regulator

Paper: PMC11800236
